Source: Rummagene, which extracts columns of genes from supplementary tables. Genes are given as human symbols even where the study used another organism, and not in the table's order.

Genes (7): BTC, RAC3, ZC3HAV1L, GREM2, EDN3, IL17B, PAK3
Column: KBIE_12_1981797.nxml--Genes
Caption: the seven prognosis-related immune genes, namely EDN3, BTC, IL17B, GREM2, ZC3HAV1L, RAC3, and PAK3 (**Table 1**)  Immune-related gene-based sarcoma prognosis prediction modelBTCEDN3GREM2IL17BPAK3RAC3ZC3HAV1L

Paper: PMC8806857
